Source: Rummagene, which extracts columns of genes from supplementary tables. Genes are given as human symbols even where the study used another organism, and not in the table's order.

Genes (80): ABCC4 ABCF2 AFP AIFM1 AKT3 AQP3 ATG16L1 BAG5 BTG2 CAPRIN1 CCL2 CCL5 CD274 CDCA3 CDK1 CDK4 CDK6 CSF1 CTNNB1 CTNND1 DAB2IP E2F1 ELAVL1 FBLIM1 FOSL2 FZD5 GLI2 GPM6A GRAMD1A HMGA2 HOXA1 ICAM1 IGF1R IGF2 ISM1 ITGB1 JAK2 JAM3 KLF7 MAP3K2 MAPK1 MAPK11 MAPK14 MBD2 MECP2 MET MMP16 MMP2 MMP9 NAP1L3 NFATC3 NPTX1 NRAS PBX3 PCK1 PDK1 PIK3CA PKM PPARA PPM1F PTEN PTK2 RUNX3 SOX2 SPAG5 STC2 TCEAL1 TDO2 TET1 TJP1 TRAF6 TXNDC5 ULBP1 USP28 VIM WEE1 YAP1 YTHDC1 YTHDF1 ZIC1
Column: Table_1.xlsx-Sheet1-Unnamed_4

Genes (9): DHX9 EIF4A3 HNRNPD IGF2BP1 METTL3 NFYA SOX9 SP3 VIRMA
Column: Table_1.xlsx-Sheet1-Unnamed_5

Paper: PMC10844539
